Gene lists read by software from the paper's tables and supplementary files (Rummagene). Names were converted to human gene symbols, whatever the organism studied; row order is not kept.

Genes (9): INS, SCG3, PCSK1, PCSK2, ABCC8, KIF1A, CHGA, CPE, SCG5
Column: 41467_2025_55908_MOESM1_ESM.pdf-3-Source_protein

Genes (9): PCSK2, FTO, SOX9, ACTB, CHGA, SYT4, PPIA, GAPDH, INS
Column: 41467_2025_55908_MOESM1_ESM.pdf-5-Gene

Genes (111): KPNA2, RTN1, ELAPOR1, KIF1A, SLC7A8, PLCB4, SLC30A8, SCG2, FRYL, UBA2, OTUD4, SCML2, IAPP, CACNA2D2, NEUROD1, MTUS2, GAD2, GHRL, GOPC, PCSK1N, CERKL, COPS3, ABCG1, LZTS1, METAP1, DACH1, VWA5B2, TBX2, ATP2B4, TRIM3, CNTN1, UCN3, CHGA, DMXL1, SCGN, PEX14, PPP2R2A, SCG3, DYM, SYT7, SV2A, PDK4, POLR2D, THBS4, PEG10, NEURL1, APBB1, SETD7, THUMPD2, SCG5, UNC79, DPYSL2, ST18, DIDO1, ORC3, LNPK, TTR, TMEM131, EPB41L3, ALG9, HSPA5, DHX15, PAX6, DLK1, TMOD1, SYP, PCSK2, PAM, UCHL1, ABCC8, STMN3, NMNAT2, UNC13A, PPP4R1, GALR2, ARHGEF11, INS, ARFGEF3, CADPS, PTPRN2, ATP11B, STXBP1, AFF3, PPM1L, PRKD1, RASD1, RAB3B, ZNF623, MAFB, TSPAN7, RFX6, FMN2, SIPA1L1, ATP2A3, CHGB, PTPRN, MYCBP2, WFS1, SNCA, TMEM132D, PNMA2, COPS2, KCNK16, MAP1B, ANAPC2, PCSK1, RAP1GAP2, TMEM200A, RPS17, CPE, GCK
Column: 41467_2025_55908_MOESM4_ESM.xlsx-cleanpep-Gene_name

Genes (39): CHGB, HSPA5, SETD7, DACH1, ABCC8, DIDO1, PCSK1N, PEG10, PEX14, CNTN1, TTR, CHGA, CADPS, KPNA2, SCG2, RFX6, ATP2A3, STXBP1, RPS17, UCN3, SCG5, DPYSL2, SLC30A8, SLC7A8, TMOD1, MAP1B, CPE, INS, ARFGEF3, ORC3, KIF1A, PTPRN, THUMPD2, VWA5B2, WFS1, PCSK1, NEURL1, GAD2, CACNA2D2
Column: 41467_2025_55908_MOESM5_ESM.xlsx-Feuil1-Gene_name

Genes (19): HSPA5, UNC13A, TMOD2, OR56A4, IFT54, ARHGEF11, KPNA2, MYCBP2, TTC17, SYNE2, CADPS, BBX, FHOD3, THUMPD2, SLC30A8, LRRD1, DRC2, MAP1B, SNX13
Column: 41467_2025_55908_MOESM6_ESM.xlsx-Feuil1-Gene_name

Genes (81): TMEM131, PTPRN, KPNA2, ZNF106, ABCC8, ISL1, KCNK16, CELF2, IL37, TSPAN16, PCSK2, ACSL1, STARD13, GAD2, CHGB, DMXL1, PEMT, UBA2, MPEG1, G6PC2, SDCBP2, INS, PNMA2, PDGFRB, RAP1GAP2, KIF1A, CPE, PPY, CHGA, ARFGEF3, NKX6-1, SLC30A8, PCSK1, NACC1, PCSK1N, RFX6, PPP4R1, STXBP1, UCN3, RAMP3, ERLIN2, PPP2R5A, MYCBP2, RPS17, DYM, PNMA1, PDK4, UCHL1, COPS2, HSPA5, ATP11B, PPARGC1A, SCG5, TBX2, TMOD1, TRIM3, GCG, PARVB, IAPP, ANAPC2, PAX6, SEPSECS, ORC3, APBB1, DHX15, SCG3, MAPK8IP2, ELAPOR1, ATP2A3, PEG10, UBASH3B, HSD17B14, PIK3CG, PLCE1, SLC38A4, RTN1, GOPC, METAP1, TTR, MAP1B, PANK2
Column: 41467_2025_55908_MOESM7_ESM.xlsx-Feuil1-Gene_name

Genes (27): CTNNA1, PTPRN, PPP4R1, HNRNPCL4, DHX15, ORC3, ABCC8, NDST4, RPS17, CPE, HSPA5, SLC30A8, RGPD5, EPB41L3, TTR, MAP1B, CHGA, RXRA, UCN3, RTN1, DMXL1, INS, RFX6, COPS2, UCHL1, KIF1A, PAX6
Column: 41467_2025_55908_MOESM8_ESM.xlsx-Sheet1-Gene_name

Genes (62): CNTN1, THUMPD2, ELAPOR1, DLK1, SCML2, VWA5B2, PTPRN2, TMOD1, CPE, RFX6, SCG2, SNCA, PTPRN, HSPA5, PEG10, POLR2D, UNC13A, ABCG1, SCGN, RAB3B, CADPS, KPNA2, RTN1, NEURL1, COPS2, CHGA, CHGB, NEUROD1, COPS3, STMN3, MAP1B, ABCC8, ZNF106, GOPC, RPS17, DPYSL2, SLC30A8, PCSK1, GAD2, RASD1, OBI1, UCN3, PEX14, SLF2, SCG5, SCG3, INS, TTR, PCSK1N, RAP1GAP2, ARFGEF3, APBB1, DACH1, IAPP, UCHL1, ETV1, TBX2, DHX15, PANK2, KIF1A, ISL1, ELAVL3
Column: 41467_2025_55908_MOESM9_ESM.xlsx-20230910_heatmap_10clusters-Gene_name

Genes (20): PTPRN2, CPE, GOPC, DYM, ARFGEF3, VWA5B2, GALR2, ORC3, RAB3B, TTR, KIF1A, ABCC8, STXBP1, CHGA, PCSK2, HSPA5, DIDO1, DHX15, ALG9, KPNA2
Column: 41467_2025_55908_MOESM11_ESM.xlsx-Feuil1-Gene_name

Genes (28): THUMPD2, SLC7A8, ABCG1, ELAPOR1, DIDO1, EPB41L3, TMOD1, TBX2, WFS1, GOPC, CACNA2D2, DACH1, STXBP1, RFX6, ATP2A3, HNRNPCL4, ORC3, RANBP2, HSPA5, PEG10, VWA5B2, ARFGEF3, KPNA2, CADPS, DPYSL2, TMEM131, RPS17, MYCBP2
Column: 41467_2025_55908_MOESM14_ESM.xlsx-Fig_2a-b-Unnamed_1

Genes (140): HNRNPCL4, SCML2, COPS3, DNM2, TRIM3, MAFB, SYT7, THUMPD2, PRKD1, SYK, PEX14, EPB41L3, TMEM200A, ACSL1, ZNF721, SIPA1L1, DPYSL2, ELAVL3, PPP2R2A, GALR2, FHOD3, GOPC, RUNDC3A, CRMP1, PPM1L, GHRL, STMN3, HSP90AB1, GOLGA2, APBB1, SYP, PAM, STXBP1, RTN1, STMN2, RANBP2, DRC2, CERKL, GNAS, METAP1, PNMA2, UNC79, FRYL, DLK1, RGPD5, VWA5B2, VIM, HMGCS2, EBF1, KPNA2, ST18, APBB1IP, UBA2, ABCG1, NMNAT2, DIDO1, ISL1, ATP11B, JAKMIP2, RFX6, PANK2, SLC7A8, ATP2A3, DYNLL1, CADPS, RCOR1, DMXL1, PDK4, RAB39B, ARFGEF3, PDZRN3, DHX15, NEURL1, TBX2, LRRD1, RAP1GAP2, ATP2B4, TMEM132D, C1QL1, TMOD2, PPP3R2, UCHL1, TAGLN2, CPLX2, SYNE2, KCNK16, GCK, FMN2, LNPK, RAB3B, AFF3, CNTN1, RPS17, ALG9, THBS4, RXRA, PPP2R5E, CACNA2D2, MARK2, CBFA2T2, SCGN, OTUD4, PTPRN2, NDST4, TTR, CAMK2G, DYM, CTNNA1, PLCB4, BLTP3A, SNCA, PPP4R1, MYCBP2, SV2A, SETD7, PPFIA3, GNAI2, ORC3, BEX1, SMAD1, COPS2, LZTS1, POLR2D, TMEM131, NEUROD1, ANAPC2, TMOD1, DACH1, PEG10, SLC25A25, UNC13A, ELAPOR1, MTUS2, ARHGEF11, HSPA5, PAX6, ZNF623, RASD1, STAT2, WFS1
Column: 41467_2025_55908_MOESM14_ESM.xlsx-Fig_S2-Unnamed_1

Genes (51): ANKS1A, NKX6-1, DAPK1, KRT19, PPARGC1A, ZNF93, COL1A1, HSD17B14, G6PC2, KRT8, GCG, PDGFRB, PICALM, IL37, SDCBP2, SEPSECS, PPP2R5A, PARVB, PIK3CG, NIPAL4, PEMT, KLHL5, GCGR, SLC38A4, PCDHGA10, SLC4A4, KCNJ3, TSPAN16, PPY, UGT2B15, PLCE1, PPFIA1, PSMC1, UBASH3B, KRT10, PNMA1, MAPK8IP2, ZNF106, PRKCZ, NACC1, MAP4K4, CELF2, GLP1R, ENO1, FBL, RBFOX2, VAMP3, ZXDA, ERLIN2, MEF2C, MPEG1
Column: 41467_2025_55908_MOESM14_ESM.xlsx-Fig_S2-Unnamed_13

Genes (130): JAKMIP2, ANAPC2, BEX1, PPM1L, RGPD5, APBB1, HNRNPCL4, THBS4, PEX14, RFX6, AFF3, DNM2, RAB39B, PPP4R1, WFS1, SMAD1, KPNA2, HSPA5, CNTN1, RTN1, CRMP1, OTUD4, COPS3, VWA5B2, NEUROD1, SYNE2, ATP2A3, APBB1IP, ATP2B4, TMEM131, ELAVL3, PPP3R2, DACH1, SCML2, UCHL1, SYT7, SETD7, HSP90AB1, MAFB, GNAS, PPP2R5E, ACSL1, PTPRN2, SV2A, TMOD2, POLR2D, BLTP3A, DRC2, RAB3B, PLCB4, SLC25A25, TMEM132D, CPLX2, CACNA2D2, UBA2, FMN2, DHX15, ALG9, PEG10, RUNDC3A, SNCA, STMN3, RCOR1, GOLGA2, MARK2, PDK4, RAP1GAP2, PRKD1, GNAI2, MYCBP2, CTNNA1, TRIM3, RXRA, GCK, NEURL1, STXBP1, COPS2, ST18, PAM, TBX2, RANBP2, CADPS, PNMA2, MTUS2, SYK, ZNF721, NDST4, LRRD1, ATP11B, KCNK16, SCGN, FHOD3, DMXL1, ARFGEF3, DPYSL2, DLK1, SIPA1L1, UNC79, DYNLL1, TAGLN2, RASD1, THUMPD2, PAX6, STMN2, NMNAT2, RPS17, METAP1, SYP, HMGCS2, TTR, PDZRN3, FRYL, TMOD1, ELAPOR1, LZTS1, ORC3, ARHGEF11, VIM, SLC7A8, UNC13A, TMEM200A, PPP2R2A, EPB41L3, PANK2, PPFIA3, CBFA2T2, DIDO1, GOPC, ABCG1, EBF1
Column: 41467_2025_55908_MOESM14_ESM.xlsx-Fig_S4-Unnamed_1

Genes (7): PCSK1, PCSK2, SOX9, FTO, SYT4, INS, CHGA
Column: 41467_2025_55908_MOESM14_ESM.xlsx-Fig_S7a-b-c-e-Unnamed_1

Paper: PMC11748642
